Paper: PMC9000971
Gene lists read by software from the paper's tables and supplementary files (Rummagene). Names were converted to human gene symbols, whatever the organism studied; row order is not kept.

Column: fmed-09-838800.nxml--Unnamed_0
Caption: only: the aqueous T-IgG negative (Aq−, 35 samples) and positive (Aq+, 40 samples) groups (**Table 5**)  Aqueous cytokine concentrationsIL-6MCP-1IL-4IL-5IL-13IL-10EotaxinRANTESIL-8TNF-αIL-1βIL-12p70IFN-γIL-2IL-17MIP-1αMIP-1βGCSFVEGF
Genes (11): IL13 IL5 IL17A IL2 CCL2 CSF3 IL4 VEGFA CCL5 IL10 IL6
